Paper: PMC11631769 (part 7 of 7)
Gene lists read by software from the paper's tables and supplementary files (Rummagene). Names were converted to human gene symbols, whatever the organism studied; row order is not kept.

Column: 41588_2024_1999_MOESM4_ESM.xlsx-Suppl_Table_10-P9_SC3-Unnamed_3
Genes (1413): BTG1 RPS18 ANXA4 KLF4 MARCKS EGR1 GMDS ARHGEF7 RGS6 FAU TRAPPC6A GAB2 RPS3A DGKE ZEB2 FGFR1 TALDO1 MBD5 SVIL TRIM33 ARG2 CHD9 HLA-DRB1 ODC1 CYRIB HACE1 RAB6A RPL18A TCF20 RMC1 CRADD KDM5B NHERF2 TWF2 ABHD17C LNPK CXCL8 CCNY FAM3C MAX TUBA1A IL4R RAPGEF1 ZNF827 PHKB AMBRA1 ARPC3 SAP18 TMEM38B H2AC19 RASA3 SAMSN1 COMMD7 SSBP4 MAEA OXCT1 RBM3 MARCHF3 SUSD6 MYO9A TRMT112 MCTP2 ATP5F1C TMEM179B BICD1 ST7 ARL4C PLEKHG2 MAN2A1 RPL35A ZNF704 CLASP1 ANTXR2 DTD1 VPS36 ZBTB11 PRMT9 RPL13 RRP12 PSMD8 RARS2 HAT1 DUSP6 RNASET2 ZFYVE16 TBL1XR1 PSMA6 CD59 DIP2B TTL RNF144A STXBP5 ZNF236 SMARCA2 RPL36 POM121 COMMD6 LRIF1 PPM1L PDGFC CAMK1D RPL31 KCNQ1 RPL7A ECH1 NIBAN1 SH3BP4 PAPSS1 MAP3K8 LIMD2 JUN IL1RN MORF4L2 NCAPD3 ZNF10 WWP1 RPL9 ATP5MC3 SP3 TYMS SCFD2 ATP5PD NFE2L2 STX18 EHMT1 SLC25A26 TMEM43 CYBA EIF4G3 TOMM7 FNIP2 TIPARP STAM CYP51A1 MPP7 DNAJC8 HSPB1 CUL3 ITPR2 NR4A1 RPLP0 MAP3K2 WTAP SERPINI2 ENO1 PCNX2 CAVIN2 RPL17 PTTG1 CLIP1 FASTKD2 STX8 FKBP3 FUBP3 DENND1A PPP1R14B KRT18 NDUFB5 FOSL2 TXN ZBTB16 UQCR10 TMEM70 SPTBN1 WIPF2 SIPA1L1 DNAJB14 STMP1 MEF2A RPL35 NAMPT CLIP2 SORBS1 TTLL5 ZNF281 S100A10 VPS35 EIF5 ARPC4 RBBP4 NFKB1 NR3C1 PTPN12 NDUFAF5 TLR2 CRIP1 AUTS2 SS18 FAM89B FBRSL1 NUFIP2 ANXA1 RAP2B TTC17 ALG2 MAPK14 YWHAQ RNF220 SDCCAG8 PUM1 CSNK2B DHX34 RNF145 RALGAPA1 WDR45B RHOH NEK7 NR5A2 TSTD1 RUNX3 BANF1 RPS13 CD74 AHCTF1 TBCB PRKAR2B RGS18 SPAG6 UBAC2 HS2ST1 CAMSAP1 ZNF292 USP32 PTPN7 MYL6 ADNP2 SACS NSD2 AP3S2 GNA15 YIF1A SPRED1 CTNNB1 DPYSL3 STUB1 PPP1R35 SMARCC1 SELENOO ZKSCAN1 RPL3 ACAP2 RPS9 CDKN1A RPS21 CLU MED13L RFTN1 GBE1 LGALSL CD99 KCNAB2 PMAIP1 FHIT CAB39 CALN1 BBS9 S100A4 NFKBID SELENOW S100A6 FCER1A U2SURP H3-3B ST8SIA6 RPTOR RABGEF1 KCTD20 TSPAN5 FYB1 SLC39A8 CENPF GNAS FBXL20 TPP1 HCFC1R1 ANAPC16 P4HA1 DENND6A UBE2S REL BUD31 RAC2 LRP12 RNF19A H2AC6 ZHX3 RPS27 CCT2 CNOT6L FNDC3A TAGLN2 APRT EIF3I ZNF267 GPSM3 SPCS2 GIGYF2 PGLS PDE3B PRMT1 EAF2 CACNB4 AAGAB ASAP1 PHF20 UBE3C TRIM38 CDC42SE2 RPL6 SLC12A7 AKR7A2 CENPC TSPAN2 OLA1 PTP4A2 CIAO2B TRPC4AP PAQR3 RPL29 EEF1B2 PAPSS2 ADGRG1 DPY19L1 SLC37A1 MARK3 SERPINB1 CRIM1 CCSER1 RPL26 AXIN1 RPS24 ARIH1 TNFRSF1B BCAS3 MYL12A PPP1R18 RAB3GAP2 APC RPL24 TPI1 FAM193A JAG1 BRWD1 ITGB8 RBM47 HLA-DRA HMGA2 C11orf58 MTSS1 UBC VCL TMTC2 ATXN7L3B WDFY4 DENND1B SRRT HSF1 GPATCH8 ARF5 LUC7L3 RPS6 PLEKHG1 BABAM2 QTMAN SLC36A4 RIF1 STK24 KIAA1958 SH3KBP1 EIF2AK4 RPL18 TMEM181 RPS10 DOP1A TSC22D2 AP2M1 KSR1 HSP90AB1 YWHAB RUNX1 CPNE3 RPS27A MYO9B MAFF MPC2 FNBP1 MT-ATP6 DENND3 PSMC5 H2AZ1 IL17RA NME2 ARHGAP21 STK35 HNRNPLL DPYD LMTK1 USP37 CLSTN1 TUBA1B TTYH3 MAML3 CXCL2 CD58 ERN1 WDR49 RIN3 BCAP31 HTT RPS5 BIRC5 WDR83OS YBX1 RASGRP3 RBM38 JARID2 PSMB10 MED12L ORAI2 FTH1 ITGB1 SH3BP5 GFPT1 CEMIP MFSD6 RIPOR2 AHNAK PLAUR WEE1 MEIS1 ZHX2 EMILIN2 NDUFB10 LTBP1 USP12 AGPAT4 NDUFA13 TENT4B ILF3 LPXN JDP2 FOSB KIF1B IFI16 SMS RAB9A ITPA DMXL2 TRA2B RPL8 MYADM INPP5A EIF4A2 PCLAF HOPX SSH1 PLXDC2 PPP1CA CDK11A CPEB4 SRP14 VIM NFATC2 DBI ARHGEF12 RABGAP1L BIRC6 BRAF HPCAL1 PRG2 PIKFYVE RBCK1 SUPT3H CD9 RAB11FIP3 MICOS13 PDCD10 PRR13 ETS2 ADAM17 FBXW7 CYTH1 PLCL2 IL7 ARID5B TRIO PFN1 MGST3 UBE2W STK17B PTPRM ACBD6 UBE2N SPIDR ZZEF1 RNF24 VPS13A HSPA8 RPSA HIVEP1 CASS4 DOCK5 ATRAID PTGS2 GRAMD4 PPP2R5C INPP4A RILPL2 UBASH3B EIF2AK3 KAT6B UBB INHBA UBALD2 RPL10A DUSP14 ATP5MK UFC1 TMEM35B GSTP1 CRACD TLK1 SF3B1 MAP1LC3B FOS CALM1 RAD54L2 NFIL3 KIAA1328 TMBIM6 P4HB EEPD1 PPP1R3B SON HP1BP3 EIF2S2 IBTK INVS UST HSP90AA1 TMEM184B CAPNS1 ZNF277 N4BP1 HSPA1A EXOC3 CXCL3 PLEKHB2 MT-ND1 ZNF331 LAT2 SPEN NSD1 FBXO34 ANKRD44 EEIG2 CD34 RFLNB MT-ND4 NCOA2 UROD RPL22 OTUD5 TAF12 MLC1 SLC35A3 TFB2M ARHGAP26 CALM2 TAF9 ZNF516 LXN ISG15 CNPY3 HEMGN DNAJA1 MSANTD3 S100Z SLC25A33 MDH1 APLP2 MRPL52 LPCAT1 DSE GADD45A AKAP13 CDC26 IP6K1 RPL27A E2F3 ABR SLC3A2 TMEM163 SRGN CAVIN1 NEGR1 INTS7 PTBP2 LRRFIP2 KDM2B NCALD TUBA4A BAZ1A SMURF1 RBM4 LRP6 FBXL5 HIPK2 CHMP2A HUWE1 ACSM3 ARL15 AGO2 SERINC1 ZC3H12C MOB3B ATP13A3 APP PYCARD MT-CO3 POLR2K ZFAND3 ERCC1 CLNS1A ASH1L HDAC9 EXT2 NRF1 DDIT4 EIF4G2 TANC1 CBLB GSDMD STAT5B DNAJB1 CREM NHP2 PLA2G4A RPS25 EIF6 PRKCE COA3 PIK3R1 ELL2 XRCC5 GSN ANKHD1 REXO2 EPSTI1 HLA-DPB1 RTTN ARHGDIB MEF2D BHLHE40 ANGPT1 ITM2B SERF2 GPATCH2 KDELR1 RBM26 AAK1 KLHL5 KLF6 DDX5 ATP5IF1 STIM1 NIN PPP1R16B RPS15A MT-CO2 CCSER2 BTBD9 NT5C2 YEATS2 GNA12 EIF1AX CMIP BTBD10 VDAC2 DNAJB6 DENND5B FLI1 MAPK8 SEPTIN7 KANSL1 MT-ND4L NUDT5 SPINK2 SFPQ RIOK3 SLC30A7 VSIR ATP11A OPTN AGO4 CHMP4A CD300A SYTL1 B2M TMSB10 PPBP SEC24D SKP1 NPDC1 CTBP2 KMT5A HOMER3 ARL6IP5 TRPS1 NCEH1 ST3GAL1 PDIA3 FDPS TBC1D1 AUH ORC5 UBE2E2 ECHS1 DOT1L DYNC1H1 HMGB3 B4GALT1 EFHD2 DBNL GALNT2 ABCC1 THYN1 AK9 CD37 C16orf54 RAB8B GNAQ POLD4 CEBPD EMSY RCSD1 DOCK8 FLT3 RALGAPA2 GPR183 CXCR4 ETNK1 RPL11 RPGR CSGALNACT2 ARFGEF1 DOCK1 DNAJC9 ANPEP EREG PDE4B PDLIM5 NT5C3A POLE PSMA2 FIS1 TMEM65 EMP3 IPO5 PPP4R3A HLX NDUFAF8 KLF2 TNFAIP3 EIF3H SNRPF TOX4 BRD1 FOXK1 LBR ADCY3 RABAC1 PUM3 TRIP12 CTDP1 LSP1 XYLT1 ATP8B1 HNRNPR EEF1A1 IL1RAP PLEKHA2 DDX3X SLC22A15 SRSF7 HLA-DMA RPL32 GNG5 ZBTB43 PSMA4 CEP192 SLC66A2 TUBA1C HECTD4 RPS19 NTHL1 PRKX SH2B3 BCL2L11 SOS1 CCDC7 XXYLT1 SIK3 NPHP4 SNX2 PRDX1 VAMP8 PNN NAA35 PSMA7 SEC63 UMAD1 RAB7A VAC14 BCL2A1 PELI2 TFPI RGS2 MAP3K20 DHRSX PSTPIP2 POLR2A ELF2 FNIP1 CYTH3 CD79B DOCK4 PELI1 DDX24 HYCC2 PHF21A RPS26 CTDSPL ABCG1 COX20 GLRX3 LST1 RPL5 AGTPBP1 PSMD12 AREG MACO1 GNG10 GBP5 DPY19L2 KLF3 MICAL2 SMAD2 TNFAIP8 HIVEP2 SFMBT2 FAM20A PIAS2 SNTB1 CD63 DPP7 ANKRD13A PTMS METTL25 MT-ND2 BANP DPH3 RANBP2 MDM2 MCMBP FDFT1 CALR RNF130 PHTF1 YPEL3 SYAP1 CCDC88C PDE4D GPCPD1 RAB27B RALY ZFP36L2 SLC7A11 MAP4K3 HSPH1 ZFYVE9 ANKRD11 BLOC1S6 KAT2B IL3RA SMCHD1 ABTB3 EIF1 PFKFB3 HSD17B12 MT-CO1 MGAT5 DYNLRB1 ZBTB20 JOSD1 CYTL1 HMGB1 SNRK SOD2 ZNF407 LYL1 HLA-DPA1 MRPS34 GAPVD1 ZNF22 ZNHIT1 CDK11B ZNF148 MKLN1 XRN2 PPARG CLIC1 STAG2 SLC6A6 CCT3 GFOD1 CISD2 GRK3 AFF3 ABCD3 FRMD4B ATG16L2 EEA1 DAD1 RC3H1 WDFY1 HELLS LPP SMAP2 TPT1 ARF4 HCLS1 RPIA RNF19B AIF1 SLC35E1 SSR4 ANO6 CANX TKTL1 KAT6A ZFP91 HECTD1 PHB1 MTIF3 LPIN2 TCF7L2 MBD2 DDX3Y NLRC5 ATP5PF TXNIP SLC10A7 FOXP1 NDUFAF3 PLAGL1 LCOR GNS GATAD2B TBL1X TRIM8 MYO5A CALHM6 NAV1 CPNE8 CUTA HSPD1 HSPA1B MIDEAS RPS14 PCNX1 ADD3 ABCB1 TSPO ARHGAP18 PNISR SEMA6B BASP1 GSTK1 PFDN5 CDK8 ULK4 ZMIZ1 YRDC SNX14 ICAM3 SDSL PRKRIP1 GP1BB DIAPH2 RPS28 ROCK2 HPS3 PPDPF SWAP70 ACVR1 THBS1 MGMT PSMD4 LRBA IFNAR2 GTF2A2 ARHGAP10 ETFB ERP29 AFF1 PLSCR1 ATXN7 SPINT2 TFDP1 STK39 HSPE1 ATP9B TMEM14C USP25 EGR3 ARL2 EIF3E SCYL2 ACTB ZDHHC2 NME3 SMAD3 WRN TPM4 KLF10 RNF125 CCAR1 MAMDC2 ABHD2 GTF2B SEMA3C EMP1 RHOA PPIF SYTL3 SMARCA4 NPC1 HNRNPDL RPS12 GPRIN3 EIF3K NEMF STXBP4 HBP1 CD52 PDK1 ELF4 PHACTR2 TP53INP1 CRTC3 KCTD9 RASSF2 HIPK3 PAFAH1B2 PITPNC1 RPS4Y1 IAH1 SLC35F5 MT-ND3 ARL4A KLHL20 RPS7 ACTG1 CCDC93 TENT5A RPL37 CARD8 SRI CNKSR3 RPS8 B3GNT5 METRNL GBF1 MPG RYBP PAIP1 THOC7 PLIN2 KCNQ5 SH3BGRL3 FNDC3B FOXO1 CD46 RBKS PIK3R5 RPL41 MS4A6A COP1 RPLP1 HERC3 PIK3C2A RGS12 PPFIA1 PTGER4 PHLDA1 MT2A SIN3A RPL39 ABI1 SERINC5 SLC7A5 PTPRE RAB11A CNST HERC4 CABLES1 FYN PIK3CB HGF GRB10 CD109 CACYBP CHST11 NR4A3 YPEL2 FOXK2 FOXO3 PIP4K2A TAOK3 PSMD7 RPL14 PRDX5 AHR TBC1D14 PPP4R2 AFF2 DDX17 SELENOH RPL36A PIH1D1 GNB4 TSHZ1 CDH9 RPL30 ARPC1B MCF2L2 IGF2R ZBTB18 FAM117A FBXL3 ATP6V0E1 CRAMP1 SLCO3A1 CYP7B1 MRPL34 ATRX RELL1 MS4A4E SPRED2 MT-ND5 GNA13 VPS13B ADAM10 MTM1 VAPB RRBP1 ORAI3 CNOT2 ECE1 IRS2 SUCLG2 PPARD CCT4 BTF3 EEF1G BTG3 TMEM59 SERPINB6 SRPK2 RPL10 LIMS1 SLC2A3 SPAST CRY1 CD44 TOP2B PPP4R3B MAP2K5 HECA ITM2C UBE2R2 ANKLE2 RNF216 PRDM4 KHSRP CYTIP RPL19 MRPL57 CD53 CELF2 BMP6 FBXO9 NCK2 RPS23 SKAP2 SOX4 MGST2 EIF2AK1 PHACTR4 HDIP1 TLE4 COA8 RNF115 FARS2 LATS2 CDK17 NSUN6 BST2 SYK PIBF1 ZNRF1 QSOX2 DNAJC6 THADA EIF1AY COX16 LRRK1 PSAP PHTF2 MBOAT7 COG3 JUND CCDC91 KYNU IER2 HERC5 TWSG1 MANBA SSBP1 CITED2 EVA1B INPP5D CCT7 DDT FGD4 RPS3 SRSF4 SKI SLC24A1 B4GALT5 VCP MET TMBIM4 CCM2 RASA2 RPL34 FXYD5 STRN PBXIP1 UBE2E3 PDCL SERTAD1 SOD1 EEF2K CD151 ITGAV SPG7 HIF1A ANKRD12 VPS28 LAMTOR1 P2RY8 GABARAPL2 COMT SLK NDUFB2 FCHO2 RPL28 STX11 IMMP2L SSBP2 RFX2 NDUFB9 IQCJ-SCHIP1 GLS ACTN4 TNRC18 ADARB2 SUPT4H1 EIF3G DYNLL1 NUMB RREB1 IGF1R ID2 NR4A2 IFI6 ZCCHC2 UBA6 IFI44 PIM3 NECAP2 CCNL2 PRDM8 PPIL4 FAM50A ITPRID2 SPIN1 SRSF6 RPS2 CFAP298 F2R EGLN1 CCND2 RAB5IF BBX DOCK10 TSC22D3 ANXA3 LCP1 TCF4 ARGLU1 ATP6V0C SLC1A4 SPCS3 VPS37B WAC CDK14 MECP2 RNF144B NEU1 ABCA1 BIN2 HMGCS1 CSTB ECD TUT4 CHSY1 EHBP1 RNH1 SSX2IP CREBBP RPS6KA3 SMAD7 PGS1 NFATC3 GDI2 IRF2BP2 RICTOR CEP83 CCNL1 ACYP2 TOB1 SYF2 RB1CC1 TXNL1 TRIM24 PRKCG CNIH4 BACH2 EFR3A CDC73 CHD7 RPS4X XPO1 RBBP8 TLE5 ENSA TTC7B CD81 ATP6V1D RBMS1 RPL23A POLA1 CREB3L2 HMGXB4 HBEGF ADIPOR2 NACA DNMBP NPM1 VTI1A VGLL4 NAB1 CORO1A SIPA1L2 ADGRE5 RPL15 MAN1A1 KATNBL1 ZBTB8A PAG1 ITCH NSMCE1 DISC1 CHLSN CSPP1 KPNB1 PDIK1L MCU MAP4K4 ZBED4 SGK1 MALT1 TUBB4B TNIK CCT8 RACK1 DNAJB4 HERC1 CD38 RRM2B FBRS SCAPER SLBP GLUL KMT2C FAM107B PNRC1 HSBP1 ELMO1 GLCCI1

Column: 41588_2024_1999_MOESM4_ESM.xlsx-Suppl_Table_11-Panel1-Supplementary_Table_11_Antibodies_used_for_CITE-seq_in_samples_CK295_CK282_CK349_and_CK397
Genes (21): FCGR1A NCAM1 CD34 PTPRC CD8A CD4 CD38 IL3RA CD99 CD7 HAVCR2 CD44 FLT3 ADGRG1 CD19 CD33 MME DPP4 THY1 KIT CD86

Column: 41588_2024_1999_MOESM4_ESM.xlsx-Suppl_Table_12-Ex_vivo-Supplementary_Table_12_FACS_antibodies_for_ex_vivo_drug_screening
Genes (15): IL3RA THY1 CD9 ANPEP CD38 KIT ADGRG1 CD34 CD81 GYPA ITGB2 FCGR1A PTPRC CD33 ICAM1
